Paper: PMC5440395
Gene lists read by software from the paper's tables and supplementary files (Rummagene). Names were converted to human gene symbols, whatever the organism studied; row order is not kept.

Column: 41598_2017_1766_MOESM5_ESM.xls-CEL-I-Unnamed_1; 41598_2017_1766_MOESM4_ESM.xls-Sheet1-target_sequence_name
Caption: of these 81 (95%) gave definitive CEL-I cleavage from lentiviral transduced BFP-positive populations (Table **S4**)  Supplementary Table 4
Genes (88): ATP6V1F, ZNF600, COL14A1, CTSH, UBP1, ENDOU, AMH, TEX10, IRF5, CLCN6, NMU, RAB40B, TIGD2, RNPC3, GTSE1, NT5C1B, DPH5, OMP, GABBR2, TAF2, IDS, OLFM3, CEP135, ATG4A, KIAA0408, IGF2BP3, PHYKPL, ARFGEF1, PLEKHA5, HLA-DQA2, HCN3, TMPRSS9, ZMYM1, DEPTOR, ZNF189, SOAT2, ASH1L, NT5C1B-RDH14, S1PR1, VCAM1, SEC61B, TEAD4, CCL17, CLASP2, SPC25, FLNC, POLR2C, MYO7A, GDI2, CACNA1D, GRID2, LMNB2, ZNF408, EXTL2, CAVIN4, ANKS6, PREX2, CLEC17A, SFPQ, MME, MSGN1, RBM48, ERP44, ZMYM6, GPAM, TRA2A, CPNE6, CSTPP1, TASOR2, ADAMTS7, CKAP5, CHRNB4, PLPPR1, F2, JSRP1, CHRNA5, BOD1L1, GRB10, TDRD9, TBC1D2, PAK1, NDUFB7, PPARA, DSCC1, HNRNPAB, WNT7B, RYR1, PIGL
